Paper: PMC3798758
Source: Rummagene, which extracts columns of genes from supplementary tables. Genes are given as human symbols even where the study used another organism, and not in the table's order.

Column: gb-2013-14-4-r34-S6.XLSX-Sheet1-Unnamed_1
Caption: were selected from the dendrogram branches using a threshold of average Pearson correlation of 0.**6**  Additional file 6Spreadsheet S2 - Table of Affymetrix probe sets and corresponding genes that comprise the proliferation and immune metagenes  Click here for file
Genes (129): RACGAP1, TTK, NCAPH, KIF18B, TRIP13, CD3D, LST1, HLA-E, SASH3, SRGN, CORO1A, FOXM1, KLRB1, KIF11, CDK1, TNFRSF17, EVI2B, GMFG, TPX2, CDCA3, KIF14, NEK2, CD74, LAX1, CKAP2, INPP5D, IL23A, KIF4A, NKG7, CSF1R, NTN3, CKS2, SELL, MFNG, PIK3CD, GPR18, FYB1, PTPRC, HLA-DQB1, CD27, IGL, ASPM, TOP2A, MCM10, LPXN, UBE2C, NDC80, BIRC5, PBK, IRF4, PCLAF, CDCA8, CCNB1, GZMK, PRC1, MAD2L1, NUSAP1, CD3E, CEP55, HLA-DPA1, NCAPG, YME1L1, CD247, CSF2RB, FAM20B, CDC20, HLA-DQA1, MKI67, TYMS, CCR2, CCNB2, MELK, LCK, ZWINT, ARHGAP25, DLGAP5, CYBB, CTSW, XCL2, HLA-DRB1, SH2D1A, CD4, DOCK2, PTTG1, KIF15, LTB, POU2AF1, HCLS1, JCHAIN, TNFAIP3, PRKCB, PTPRCAP, HJURP, CENPU, GINS1, GIMAP5, CENPA, CCR7, CD79A, GZMA, RAC2, IL10RA, RRM2, CCNE2, EVI2A, HLA-DPB1, IL16, BUB1B, KIF20A, CENPE, HLA-DMB, KIF2C, NCOR2, ALOX5AP, HLA-DRA, GIMAP6, FGL2, PVRIG, CD37, CCNA2, ARHGAP15, LAT2, BUB1, CENPF, CDKN3, AURKA, CD48, ITK, DTL
